Paper: PMC3916400
Gene lists read by software from the paper's tables and supplementary files (Rummagene). Names were converted to human gene symbols, whatever the organism studied; row order is not kept.

Column: ppat.1003911.s011.xlsx-rVSV-ANDV_Integrations-All_mapped_integration_sites; ppat.1003911.s011.xlsx-rVSV-ANDV_Integrations-Intragenic_Integration_Counts
Caption: 676 independent integrations sites were mapped in the human genome with 80% being intragenic (**Table S1**)  Gene-trap integration site analysis in HAP1 cells selected with rVSV-ANDV. Gene symbol, chromosomal position and orientation, and number of independent integration events into each, are listed. Intragenic integrations are ranked based on observed frequency.(XLSX)  Click here for additional data file
Genes (260): MED8, ZP3, RNF130, FGF7, GALNT1, ZKSCAN5, DUSP16, PCGF6, MMP17, EPB41L2, ST3GAL1, TERF2, POLR3B, STRN, AZIN1, PTEN, NPEPPS, DDX50, EYA4, SYPL1, RALGAPA1, PTPRT, PTOV1, USH2A, MCAM, METAP1D, TRUB1, MBTPS1, RNF207, FNDC3A, PTPRA, GAB2, TSPAN16, C1QTNF8, CANX, CEP128, RBM6, IL1RAP, TRAFD1, LIMK1, ZNF808, LSM14A, TAF6L, NAV3, DCAF6, TUT4, DLAT, CRYZL1, RRN3, DOT1L, HMBOX1, SPTAN1, NCOA2, JMJD8, PPFIA2, ADARB1, CACNB2, HSPA4L, MICU1, DEAF1, TASP1, FAM13B, UBE2Q2, ZNF451, NSD1, FKBP5, GOLGA4, CUX1, OMA1, FARP2, SGSM2, GNB1, CDC27, VSTM1, DHRS7, SGF29, UGT1A6, BRCC3, CCDC170, KDM2A, ZNF449, LIPG, ENTHD1, DSG2, AS3MT, CDK11B, MID1, RAP1GAP, POGZ, CNTNAP2, TIA1, YWHAQ, ZDHHC21, RSPRY1, BAHCC1, ACSF3, SCN9A, UNC13B, ZNF609, IL1RAPL1, SARNP, SAV1, KNTC1, ACYP1, ZNF678, KLHL18, RAD54L2, EPC1, TBC1D16, BCKDHB, SOX5, HIPK2, MARK2, ULK4, CNOT6, CAMSAP1, ADK, PRDM2, PHIP, RDH11, MYH7B, MBTPS2, SRRM2, BORCS5, SLC27A4, NOVA1, EIF3K, ZNF563, SLC44A5, AKAP13, MECOM, HABP4, RABL6, USP13, EIF4G3, FBXO16, SUN1, FOSL1, ZNF664, SVIL, RHBDF1, NUP50, ITM2B, MIDEAS, PDS5B, CHLSN, RAB11FIP3, TRIM67, TRAPPC10, KDM6B, TAF15, ABHD17C, RPN1, ARNT2, FCHSD2, SLC39A9, HPRT1, STAT5B, CEP290, DPP6, CD55, BFAR, ENPP1, ANKRD36, CYB5B, GAB1, TNKS, CAPZB, NEGR1, ZFR, HMG20A, ENAH, TTC4, METTL21A, ZC3H18, CHKA, TEC, SCAP, ACO2, ZFHX4, FANCA, HCLS1, GLG1, NECTIN3, FOXP1, AP2A2, SIRT3, CAPN1, MROH1, MRPL12, SCYL1, ARHGAP24, JADE3, MPRIP, FBXL17, NLGN1, SMC5, NDUFV3, WDR26, GABBR2, GPC6, PIGS, NEMF, ANTXR2, ZNF34, CCP110, SAMD11, GPATCH8, TBC1D5, CCL5, DIAPH2, HAGH, CTSC, PCIF1, PRKAG1, GRK6, APP, SCFD1, ERBB4, LCOR, PFAS, ADAM9, VEZF1, KMT2C, STK3, RNASE4, YWHAB, ITPR3, SNX3, GATAD2B, ABCA3, EML4, DHX36, KRT23, ADAR, UNK, PLEKHG1, MTFMT, GCFC2, TRPC4AP, ZNF232, IQGAP1, BCAP31, PPFIA1, PPP6R2, PLCZ1, FBXL7, FAM184A, TSC1, MED13, SLC22A23, CHN2, CEP350, TNPO2, ARHGEF11, KIAA1549L, ATN1, GSK3B, VGLL4, SREBF2

Column: ppat.1003911.s012.xlsx-Table_S2A-Table_S2A_Genes_Identified_in_ANDV_infection_RNAi_Primary_Screen
Caption: both pools. Based on these criteria, 105 genes were identified as important for infection (**Table S2A**)  Candidate genes identified in siRNA primary screen as required for VSV-(ANDV) infectivity. Gene symbol, ID, Accession Number, and full gene name are tabulated. Z-scores of two pairs (AB and CD) of siRNAs, each for infection (rLuc) and cell viability (ffLuc) have been determined (as per materials and methods). Those genes that were validated are listed as such (‘yes’ or ‘no’).(XLSX)  Click here for additional data file
Genes (104): PELO, UBE2V2, CLSTN3, NDUFA10, NUDT3, UQCR10, TLR9, PLA2G2F, TSG101, HRH2, HS3ST1, CPN1, IQGAP3, AANAT, PRKCD, ANKK1, VIL1, POLR2E, UBR2, LGR6, CCL16, SAG, TPX2, FXYD3, HSPA2, TNFRSF10B, FGB, ZIC5, PHF19, LHX1, SLC25A30, RASL12, ZNF676, OXSR1, SRM, MCAT, PPA1, NEUROD4, SIRT2, POLR2I, SLC16A6, VWA1, ACSL6, ATP6V0C, CABP7, ATP6V1D, SIN3B, KCNK3, THY1, SORBS3, RCN3, SLC2A2, AKR1C4, JADE2, PMPCB, NAP1L4, PRPF8, CCT8, PSMC4, AMFR, ST3GAL2, CES2, HDAC7, INPP5F, KDM5C, SLC71A2, CMKLR2, DNPEP, IKZF4, MECOM, ERBB3, PSMC3, SNRPB, CASP7, SAP18, POLA1, VPS16, GALNT10, SNW1, COX7B, PSMD2, ORM1, CKM, TEAD3, ZNF496, QPCT, PSMD14, ZNF81, LILRA2, PTGES, PTGS2, CLK4, ANAPC10, ZNF462, SNRPD3, TNNI3, DUSP14, RBM8A, SWAP70, WFDC5, SREBF2, GPR158, GSTM4, PSMD7

Column: ppat.1003911.s012.xlsx-Table_S2B-Table_S2B_Secondary_Validation_of_Genes_Specific_to_ANDV_Entry
Genes (96): COX7B, SNRPD3, PTGES, ANAPC10, ZNF81, UBE2V2, SNRPB, PPA1, SAG, RBM8A, TNFRSF10B, UBR2, ZNF496, SAP18, SIN3B, HRH2, ZIC5, TNNI3, SLC16A6, HSPA2, POLA1, RCN3, TPX2, THY1, JADE2, MCAT, SWAP70, KDM5C, PELO, VPS16, CMKLR2, NDUFA10, PMPCB, CASP7, NEUROD4, CCL16, IQGAP3, DUSP14, LHX1, VIL1, FGB, PLA2G2F, HS3ST1, ZNF676, SIRT2, PRPF8, SORBS3, GSTM4, ZNF462, SREBF2, CCT8, IKZF4, MECOM, SRM, ANKK1, VWA1, FXYD3, WFDC5, CPN1, SNW1, DNPEP, PHF19, ATP6V1D, TLR9, NAA20, PRKCD, CLSTN3, GALNT10, UQCR10, PTGS2, ST3GAL2, AKR1C4, LGR6, SLC2A2, PSMC4, AMFR, TEAD3, ACSL6, NAP1L4, INPP5F, OXSR1, GPR158, RASL12, ORM1, AANAT, CES2, SLC25A30, KCNK3, QPCT, LILRA2, NUDT3, CKM, SLC71A2, HDAC7, CABP7, CLK4
